Paper: PMC7031489
Source: Rummagene, which extracts columns of genes from supplementary tables. Genes are given as human symbols even where the study used another organism, and not in the table's order.

Column: fimmu-11-00167.nxml--Receptor
Caption: (lenalidomide), monoclonal antibodies (elotuzumab & rituximab), and immune checkpoint blockers (ipilimumab & nivolumab) (82–99) (**Table 1**)  Clinical trials evaluating the safety, tolerability and efficacy of NK cell-based immune checkpoint inhibitors or potential immune checkpoint inhibitors for NK cell-based immunotherapyKIRNKG2ATIGITLAG-3TIM-3CD200CD47B7-H3
Genes (5): KLRC1 CD276 TIGIT CD200 CD47
